Paper: PMC6522337
Source: Rummagene, which extracts columns of genes from supplementary tables. Genes are given as human symbols even where the study used another organism, and not in the table's order.

Column: nihms-1508276.nxml--Gene
Caption: p<0.05 by either case-control or continuous trait tests. However, 15 (Table 4) and 9 (**Table 5**)  Single Variants Associated with Tacrolimus Adjusted Troughs, Identified in European American Kidney Transplant Recipients of (p<0.005).The table indicates the chromosome location of the variants based on GRCH37 assembly, the variant alternate allele, the consequence effect of the variant on the Ensembl transcripts, the gene symbol, the intron number out of the total number in the gene, Existing known variants’ rs numbers if available and the allele frequencies from 1000 Genomes project as given by VEP software. AF = global, AFR = African population, AMR = American population, EUR = European population, EAS = East Asian population, SAS = South Asian population. Also shown are the related test p-values for association with Tac troughsEASOTUD414kb 3’ of HNF4A15kb 3’ of HNF4ANR3C1ABCC1ANAPC10
Genes (23): HNF4A CYB5R5 FOXA2 ABCE1 CYP2J2 CYB5R3 NCOR1 CEBPB CYB5R1 CEBPA ABCC1 PPARA ABCC2 SLCO1B3 VDR ABCB1 POR CYB5R4 YY1 CYB5R2 CYB5D1 CYB5A ABCG2
